Paper: PMC5414888
Gene lists read by software from the paper's tables and supplementary files (Rummagene). Names were converted to human gene symbols, whatever the organism studied; row order is not kept.

Column: main.nxml--Gene
Caption: to four variant alleles: TPMT*2 (238G>C), *3A (460G>A, 719A>G), *3B (460G>A), and *3C (719A>G) (**Table 1**)  Summary of genetic polymorphisms involved in 6-MP and MTX metabolismDHFRTPMTASNSITPAPACSIN2ABCC4NUDT15RFC-1SLCO1B1MTHFRTYMSABCC2AMPA1HLA-DRBABCB1CYP3A5
Genes (13): ABCB1 ABCC2 ABCC4 ASNS CYP3A5 DHFR ITPA MTHFR NUDT15 PACSIN2 SLCO1B1 TPMT TYMS
